Paper: PMC8410849
Source: Rummagene, which extracts columns of genes from supplementary tables. Genes are given as human symbols even where the study used another organism, and not in the table's order.

Column: 41467_2021_Article_25462.nxml--Conditions
Caption: like many Streptomyces2, does not sporulate in a liquid medium. We chose MP5 and YEME**1**  Growth conditions used to perform -omics analysesC1C2C3C4C5C6C7
Genes (6): C3, C4A, C6, C5, C7, C2
